Gene lists read by software from the paper's tables and supplementary files (Rummagene). Names were converted to human gene symbols, whatever the organism studied; row order is not kept.

Genes (7): DNAJC6, GPRC5B, KANK3, LRTM2, PLXDC2, PLXNB2, TGM2
Column: NIHMS726210-supplement-S_Table_4.xlsx-T7EI_primers-Unnamed_0
Caption: assess improvements in precision, we deep-sequenced PCR products spanning previously defined off-target sites for sgRNATS2:TS3:TS**4**

Paper: PMC4679368
